Paper: PMC6885545
Gene lists read by software from the paper's tables and supplementary files (Rummagene). Names were converted to human gene symbols, whatever the organism studied; row order is not kept.

Column: dmso-12-2441.nxml--Subtypes
Caption: Supplementary Materials S1-5. The top five up- and down-regulated specific DEGs are listed in **Table 2**  Top Five Up-Regulated and Down-Regulated Specific DEGs0.004794POP1IL12RB1COPS7AMFN14.83E-07PTPRNPPP1R11GRIK2UTF12.02E-07MCM4PPIHATP2B2AKAP6
Genes (14): COL9A1 FOXD1 GLI3 HPCAL1 HSPA2 MXRA8 NFASC PIK3C3 PRL SPARCL1 TCIRG1 TEAD3 TGFBR3 VAMP8

Column: dmso-12-2441.nxml--p_Value
Genes (12): AKAP6 ATP2B2 COPS7A GRIK2 IL12RB1 MCM4 MFN1 POP1 PPIH PPP1R11 PTPRN UTF1
